Paper: PMC6774044
Gene lists read by software from the paper's tables and supplementary files (Rummagene). Names were converted to human gene symbols, whatever the organism studied; row order is not kept.

Column: Table_2.xlsx-Sheet2-Gene_Symbol; Table_2.xlsx-Sheet1-Unnamed_0; Table_2.xlsx-default-Gene_Symbol
Caption: thirty-five component-target relationship data were obtained, covering 487 monomer components and 618 targets ( **Supplement Table 2**)  XSN component target relationships  Click here for additional data file
Genes (607): AARS1, AARS2, ABAT, ABCB1, ABCB11, ABCC1, ABCC2, ABCC8, ABCG2, ABL1, ACACA, ACE, ACHE, ACOT1, ACP1, ACP3, ADA, ADAM17, ADCYAP1, ADH1A, ADH1B, ADH1C, ADORA1, ADORA2A, ADORA2B, ADORA3, ADRA1A, ADRA1B, ADRA1D, ADRA2A, ADRA2B, ADRA2C, ADRB1, ADRB2, ADSS1, AGXT, AGXT2, AHR, AKR1B1, AKR1B10, AKR1C1, AKR1C3, AKR1C4, AKT1, ALAS1, ALAS2, ALDH1A1, ALDH2, ALDH5A1, ALK, ALOX12, ALOX15, ALOX15B, ALOX5, ALPI, ALPL, AMD1, AMY1A, AMY2A, AOX1, APAF1, APP, AR, ARG1, ARG2, ASNS, ATAD5, ATG4B, ATP2C1, ATP5F1B, ATP6V0A4, ATXN2, AURKB, AVPR1B, AVPR2, BACE1, BAZ2B, BCAT1, BCHE, BCL2, BCL2L1, BCL2L11, BTK, CA1, CA12, CA13, CA14, CA2, CA3, CA4, CA5A, CA5B, CA6, CA7, CA9, CACNA1B, CACNA1S, CALM1, CALM3, CAMK2B, CASP3, CASP7, CAT, CBR1, CCL2, CCNA2, CCR4, CD38, CD80, CD86, CDC25B, CDK1, CDK2, CDK4, CDK6, CES1, CES2, CFTR, CHEK1, CHKB, CHRM1, CHRM2, CHRM3, CHRM4, CHRM5, CHRNA2, CHRNA4, CHRNA7, CHUK, CISD1, CKM, COL1A1, COL3A1, CPT2, CRYZ, CSNK2A1, CTBP2, CTDSP1, CTH, CTNNB1, CTRB1, CTRC, CTSB, CTSD, CTSL, CXCR1, CYCS, CYP19A1, CYP1A1, CYP1A2, CYP1B1, CYP2A6, CYP2B6, CYP2C19, CYP2C8, CYP2C9, CYP2D6, CYP3A4, DAO, DAPK1, DDC, DDO, DHCR7, DHODH, DNPEP, DPP3, DPP4, DRD1, DRD2, DRD4, DRD5, DUSP3, EGF, EGFR, EGLN1, EHMT2, ELANE, ENPEP, EPHX2, ESR1, ESR2, ESRRA, F10, F12, F13A1, F2, F3, F7, FAAH, FABP1, FABP2, FABP3, FABP4, FABP5, FASN, FFAR1, FFAR4, FLT3, FTO, FUT6, FUT7, GAA, GABBR1, GABRA1, GABRA2, GABRA3, GABRA4, GABRA5, GABRA6, GABRR1, GABRR3, GALE, GAPDH, GATM, GCAT, GCLC, GJA1, GLDC, GLI3, GLIPR2, GLO1, GLP1R, GLRA1, GLRA2, GLRA3, GLUD1, GLUD2, GLYAT, GLYATL1, GMNN, GNAO1, GNMT, GOT1, GOT2, GPBAR1, GPHN, GPI, GPR35, GPT, GPT2, GRIA1, GRIA2, GRIA3, GRIA4, GRIK2, GRIK3, GRIK5, GRIN1, GRIN2A, GRIN2B, GRIN3A, GRK2, GRM1, GRM2, GRM3, GRM4, GRM5, GRM6, GRM7, GRM8, GSK3B, GSR, GSTA1, GSTA2, GSTM1, GSTM2, GSTO1, GSTP1, GUSB, GYS1, HBEGF, HCAR2, HCAR3, HCRTR1, HIF1A, HIF1AN, HMGCR, HMOX1, HNF4A, HOXA9, HPSE, HSD11B1, HSD11B2, HSD17B1, HSD17B2, HSD17B3, HSF1, HSP90AA1, HSP90AB1, HSPA1A, HSPA5, HSPA8, HSPB1, HTR1A, HTR1D, HTR2A, HTR2B, HTR3A, HTR5A, HTR6, HTR7, HYAL1, IDH1, IDO1, IFNB1, IFNG, IGF1R, IKBKB, IL1B, IL2, IL6, IMPDH1, IMPDH2, INPP5D, INPPL1, INS, INSR, ITGB2, JAK2, JUN, KCNH2, KCNJ11, KCNJ3, KCNJ5, KCNMA1, KDM4E, KDR, KLK7, KYNU, LCK, LCT, LDHA, LDHB, LDLR, LMNA, LPL, LTA4H, LTF, LY96, MAN2A1, MAOA, MAOB, MAP2, MAPK1, MAPK10, MAPK14, MAPK3, MAPK8, MAPT, MAT1A, MAT2A, MCL1, MDM2, MDM4, ME1, ME2, ME3, MET, MGAM, MGST1, MITF, MMP1, MMP10, MMP12, MMP13, MMP2, MMP3, MMP7, MMP8, MMP9, MPI, MPO, MS4A2, MT-ND6, MTR, NAGS, NCOA1, NCOA2, NEK2, NEK6, NEU2, NFE2L2, NFKB1, NFS1, NMUR2, NOS1, NOS2, NOS3, NOX4, NPSR1, NQO1, NQO2, NR1H4, NR1I2, NR2F2, NR3C1, NR3C2, NTRK2, NUAK1, OAT, ODC1, OPLAH, OPRK1, OPRM1, OTC, OXCT2, OXTR, P2RX2, P2RX3, P2RY1, P2RY11, P2RY2, P3H1, P3H3, P4HA2, P4HB, PAM, PARP1, PBRM1, PC, PCYT1A, PDE10A, PDE4A, PDHB, PDPK1, PFAS, PGR, PHYKPL, PIK3CG, PIK3R1, PIM1, PIPOX, PKIA, PKLR, PKM, PKN1, PLA2G1B, PLA2G2E, PLA2G4A, PLAA, PLAT, PLAU, PLG, PLIN1, PLIN5, PLK1, PNP, POLB, POLI, POLK, PON1, POR, PPARA, PPARD, PPARG, PPP3CA, PREP, PRKCA, PRKCB, PRKCD, PRKCH, PRKCQ, PRMT1, PRSS1, PRSS3, PSIP1, PTGER3, PTGIS, PTGS1, PTGS2, PTH1R, PTK2, PTPN1, PTPN11, PTPN2, PTPN6, PTPN7, PTPRCAP, PTPRE, PTPRF, PYGL, PYGM, RAC1, RAD52, RAD54L, RB1, REN, RGS19, RHO, ROCK2, RORC, RRM1, RXRA, RXRB, RXRG, SAE1, SCN10A, SCN5A, SDHA, SDS, SELE, SELL, SELP, SENP6, SENP8, SERPINE1, SH2D1B, SHBG, SHMT1, SHMT2, SI, SIGMAR1, SIRT1, SLC1A1, SLC1A2, SLC1A3, SLC22A8, SLC25A10, SLC25A12, SLC25A13, SLC28A1, SLC28A2, SLC28A3, SLC29A1, SLC36A1, SLC47A1, SLC5A1, SLC5A2, SLC6A1, SLC6A11, SLC6A12, SLC6A2, SLC6A3, SLC6A4, SLC6A9, SLC7A1, SLC7A4, SLCO1A2, SLCO1B1, SLCO1B3, SLCO2A1, SMAD2, SMAD3, SMARCA2, SMPD1, SOAT1, SOD1, SORD, SRC, SRR, ST3GAL1, STK33, SUCLA2, SULT1E1, SYK, TARDBP, TARS1, TAT, TBXA2R, TDP1, TDP2, TERT, TH, THBD, TKT, TLR2, TNF, TNKS, TNKS2, TNNC1, TNNI3, TNNT2, TOP1, TOP2A, TP53, TPI1, TPMT, TPO, TRHR, TRPA1, TRPV1, TRPV3, TSG101, TSHR, TTL, TTR, TXNRD1, TXNRD3, TYR, UBA2, UBE2I, UBE2N, UBLCP1, UGT1A1, UGT1A4, UGT1A6, UGT2B10, UHRF1, USP1, VCAM1, VDR, VEGFA, XBP1, XDH, XIAP, XPO1, YARS2

Column: Table_4.xlsx-default-Gene_Symbol
Caption: (vertigo), and Mai Jie Dai (knotted or regularly intermittent pulse) ( Table 1 , **Supplement Table 4**)  PHHD-arrhythmia target spectrum  Click here for additional data file
Genes (501): A2ML1, ABCA12, ABCA3, ABCC6, ABCC8, ABCC9, ABCG5, ABCG8, ACAD9, ACADVL, ACTC1, ACTN2, ADA2, ADAMTS13, ADCY6, AGPAT2, AGRN, AIFM1, AIP, AKAP10, AKT1, ALDH7A1, ALG10, ANG, ANK2, ANXA11, APOB, ATP1A2, ATRX, ATXN2, B2M, BANF1, BMP2, BMPER, BRAF, BRAT1, BSCL2, BTNL2, C4A, CACNA1A, CACNA1B, CACNA1C, CACNA1D, CACNA1G, CACNA1S, CACNB2, CACNB4, CALM1, CALM2, CASQ2, CASR, CAV1, CAV3, CAVIN1, CCND1, CDC45, CDC6, CDH23, CDT1, CHAT, CHCHD10, CHMP2B, CHRM3, CHRNE, CLCF1, CLIC2, CNBP, CNNM2, CNTNAP1, COA7, COA8, COCH, COL13A1, COL2A1, COL3A1, COL4A1, COL5A1, COLQ, COPA, COQ4, COQ7, COQ9, COX10, COX14, COX20, COX6B1, COX7B, COX8A, CPOX, CPT1A, CPT2, CREBBP, CRLF1, CRY1, CSRP3, CTLA4, CTNNA3, CTNNB1, DAO, DCTN1, DES, DMD, DMPK, DNAAF3, DNAJC19, DPM1, DPP6, DSC2, DSG2, DSP, DST, DTNA, ECE1, EDA, EDARADD, EDN1, EFEMP2, EFTUD2, EGF, ELN, ELP1, EMD, ENPP1, EP300, EPHB4, EPOR, ERBB4, ERCC6, ERCC8, ERF, ETFA, ETFB, ETFDH, EYA4, FAM20C, FAS, FASTKD2, FBLN5, FBP1, FBXL4, FERMT1, FGF10, FGFR1, FGFR2, FGFR3, FH, FHL1, FIG4, FLAD1, FLNC, FMO3, FOXC2, FOXF1, FOXI1, FUS, GAA, GATA1, GATA2, GATA5, GATA6, GATAD1, GBA1, GCDH, GDAP1, GDNF, GJA1, GJA5, GLA, GLE1, GLUL, GMNN, GNA11, GNAI2, GNAI3, GNAQ, GNB5, GPC3, GPC4, GPD1L, GPX4, GTPBP3, GYG1, HADHA, HADHB, HBB, HCCS, HCN4, HCRT, HFE, HJV, HLA-B, HLA-DQB1, HLA-DRB1, HLCS, HMBS, HNF1A, HNF4A, HNRNPA1, HRAS, HSPG2, HTRA2, IFNG, IFT52, IFT81, IKZF1, IL10, IL1RN, IL23R, IRF5, ISCU, ITGA3, JAK2, JPH2, JUP, KAT6A, KAT6B, KCNA1, KCNA5, KCND3, KCNE1, KCNE2, KCNE3, KCNH2, KCNJ10, KCNJ11, KCNJ18, KCNJ2, KCNJ5, KCNK3, KCNQ1, KCTD17, KIF1A, KIF1B, KRAS, KYNU, LAMA2, LAMB2, LAMP2, LARS2, LBR, LDB3, LDLR, LDLRAP1, LGI4, LIFR, LIPT1, LMNA, LRP6, LYRM4, LZTR1, MATR3, MAX, MDH2, MECP2, MEFV, MEGF10, MEN1, MFAP5, MGME1, MMAA, MMAB, MPC1, MPL, MT-ATP6, MT-CO1, MT-CO2, MT-CO3, MT-CYB, MT-ND1, MT-ND2, MT-ND4, MT-ND4L, MT-ND5, MT-ND6, MTFMT, MTO1, MVK, MYD88, MYH6, MYH7, MYL2, MYL3, MYL4, MYLK2, MYO7A, MYO9A, MYOZ2, MYPN, NAA10, NAGA, NAGS, NDUFB11, NDUFS2, NEFH, NEK1, NEXN, NF2, NGLY1, NKX2-1, NKX2-5, NOD2, NOP56, NPPA, NRAS, NUP155, OPTN, ORC1, ORC4, ORC6, OTX2, PAX8, PCCA, PCCB, PCSK9, PDGFB, PET100, PEX1, PEX10, PEX11B, PEX12, PEX13, PEX14, PEX16, PEX19, PEX2, PEX26, PEX3, PEX5, PEX6, PEX7, PFN1, PGM1, PHOX2B, PHYH, PIK3CA, PKP2, PLCB4, PLN, POLG, POLG2, POMT1, PON1, POPDC1, PPA2, PPARG, PPOX, PRDM16, PRKAG2, PRNP, PRPH, PRRX1, PSMB8, PTEN, PTPN11, PTPN22, RAF1, RBM20, RET, RETREG1, RIT1, RPL11, RPL15, RPL18, RPL26, RPL27, RPL35, RPL35A, RPL5, RPS10, RPS17, RPS19, RPS24, RPS26, RPS27, RPS28, RPS29, RPS7, RRM2B, RYR1, RYR2, SALL4, SCN1B, SCN2B, SCN3B, SCN4A, SCN4B, SCN5A, SCN9A, SCNN1B, SCNN1G, SCO1, SCO2, SDCCAG8, SDHA, SDHAF2, SDHB, SDHC, SDHD, SERPING1, SFTPB, SFTPC, SGCE, SGO1, SH2B3, SIK1, SIN3A, SLC12A3, SLC18A3, SLC19A2, SLC1A3, SLC25A1, SLC25A20, SLC25A3, SLC25A4, SLC26A4, SLC2A10, SLC35A1, SLC39A4, SLC40A1, SLC52A3, SLC5A7, SMAD3, SNAP25, SNTA1, SOD1, SOS1, SOS2, SOX10, SOX9, SPART, SPECC1L, SQSTM1, SRY, STAT4, STAT5B, STT3B, SYNE1, SYNE2, SYT2, TAB2, TACO1, TAF15, TANGO2, TARDBP, TBK1, TBX3, TBX5, TCAP, TECRL, TET2, TGFB3, TGFBR1, TGFBR2, THPO, TK2, TLL1, TMEM127, TMEM43, TMEM70, TNFRSF1A, TNNC1, TNNI3, TNNI3K, TNNT2, TNXB, TOR1A, TP53, TP63, TPK1, TPM1, TPM2, TPM3, TRDN, TREM2, TRPM4, TSC1, TSC2, TSHR, TSPYL1, TSR2, TTN, TTPA, TTR, TUBB4A, TWNK, UBE3B, UBQLN2, UCP2, USP18, USP9X, VAMP1, VAPB, VCP, VHL, VPS33A, WAS, WIPF1, WNK1, XK, ZMPSTE24, ZNF365

Column: Table_3.xlsx-default-Gene_Symbol
Caption: 2004. Major and secondary classifications of target spectrum were shown as Figure 2 ( **Supplement Table 3**)  XSN Target Weight Coefficient type  Click here for additional data file
Genes (606): AARS1, AARS2, ABAT, ABCB1, ABCB11, ABCC1, ABCC2, ABCC8, ABCG2, ABL1, ACACA, ACE, ACHE, ACOT1, ACP1, ACP3, ADA, ADAM17, ADCYAP1, ADH1A, ADH1B, ADH1C, ADORA1, ADORA2A, ADORA2B, ADORA3, ADRA1A, ADRA1B, ADRA1D, ADRA2A, ADRA2B, ADRA2C, ADRB1, ADRB2, ADSS1, AGXT, AGXT2, AHR, AKR1B1, AKR1B10, AKR1C1, AKR1C3, AKR1C4, AKT1, ALAS1, ALAS2, ALDH1A1, ALDH2, ALDH5A1, ALK, ALOX12, ALOX15, ALOX15B, ALOX5, ALPI, ALPL, AMD1, AMY1A, AMY2A, AOX1, APAF1, APP, AR, ARG1, ARG2, ASNS, ATAD5, ATG4B, ATP2C1, ATP6V0A4, ATXN2, AURKB, AVPR1B, AVPR2, BACE1, BAZ2B, BCAT1, BCHE, BCL2, BCL2L1, BCL2L11, BTK, CA1, CA12, CA13, CA14, CA2, CA3, CA4, CA5A, CA5B, CA6, CA7, CA9, CACNA1B, CACNA1S, CALM1, CALM3, CAMK2B, CASP3, CASP7, CAT, CBR1, CCL2, CCNA2, CCR4, CD38, CD80, CD86, CDC25B, CDK1, CDK2, CDK4, CDK6, CES1, CES2, CFTR, CHEK1, CHKB, CHRM1, CHRM2, CHRM3, CHRM4, CHRM5, CHRNA2, CHRNA4, CHRNA7, CHUK, CISD1, CKM, COL1A1, COL3A1, CPT2, CRYZ, CSNK2A1, CTBP2, CTDSP1, CTH, CTNNB1, CTRB1, CTRC, CTSB, CTSD, CTSL, CXCR1, CYCS, CYP19A1, CYP1A1, CYP1A2, CYP1B1, CYP2A6, CYP2B6, CYP2C19, CYP2C8, CYP2C9, CYP2D6, CYP3A4, DAO, DAPK1, DDC, DDO, DHCR7, DHODH, DNPEP, DPP3, DPP4, DRD1, DRD2, DRD4, DRD5, DUSP3, EGF, EGFR, EGLN1, EHMT2, ELANE, ENPEP, EPHX2, ESR1, ESR2, ESRRA, F10, F12, F13A1, F2, F3, F7, FAAH, FABP1, FABP2, FABP3, FABP4, FABP5, FASN, FFAR1, FFAR4, FLT3, FTO, FUT6, FUT7, GAA, GABBR1, GABRA1, GABRA2, GABRA3, GABRA4, GABRA5, GABRA6, GABRR1, GABRR3, GALE, GAPDH, GATM, GCAT, GCLC, GJA1, GLDC, GLI3, GLIPR2, GLO1, GLP1R, GLRA1, GLRA2, GLRA3, GLUD1, GLUD2, GLYAT, GLYATL1, GMNN, GNAO1, GNMT, GOT1, GOT2, GPBAR1, GPHN, GPI, GPR35, GPT, GPT2, GRIA1, GRIA2, GRIA3, GRIA4, GRIK2, GRIK3, GRIK5, GRIN1, GRIN2A, GRIN2B, GRIN3A, GRK2, GRM1, GRM2, GRM3, GRM4, GRM5, GRM6, GRM7, GRM8, GSK3B, GSR, GSTA1, GSTA2, GSTM1, GSTM2, GSTO1, GSTP1, GUSB, GYS1, HBEGF, HCAR2, HCAR3, HCRTR1, HIF1A, HIF1AN, HMGCR, HMOX1, HNF4A, HOXA9, HPSE, HSD11B1, HSD11B2, HSD17B1, HSD17B2, HSD17B3, HSF1, HSP90AA1, HSP90AB1, HSPA1A, HSPA5, HSPA8, HSPB1, HTR1A, HTR1D, HTR2A, HTR2B, HTR3A, HTR5A, HTR6, HTR7, HYAL1, IDH1, IDO1, IFNB1, IFNG, IGF1R, IKBKB, IL1B, IL2, IL6, IMPDH1, IMPDH2, INPP5D, INPPL1, INS, INSR, ITGB2, JAK2, JUN, KCNH2, KCNJ11, KCNJ3, KCNJ5, KCNMA1, KDM4E, KDR, KLK7, KYNU, LCK, LCT, LDHA, LDHB, LDLR, LMNA, LPL, LTA4H, LTF, LY96, MAN2A1, MAOA, MAOB, MAP2, MAPK1, MAPK10, MAPK14, MAPK3, MAPK8, MAPT, MAT1A, MAT2A, MCL1, MDM2, MDM4, ME1, ME2, ME3, MET, MGAM, MGST1, MITF, MMP1, MMP10, MMP12, MMP13, MMP2, MMP3, MMP7, MMP8, MMP9, MPI, MPO, MS4A2, MT-ND6, MTR, NAGS, NCOA1, NCOA2, NEK2, NEK6, NEU2, NFE2L2, NFKB1, NFS1, NMUR2, NOS1, NOS2, NOS3, NOX4, NPSR1, NQO1, NQO2, NR1H4, NR1I2, NR2F2, NR3C1, NR3C2, NTRK2, NUAK1, OAT, ODC1, OPLAH, OPRK1, OPRM1, OTC, OXCT2, OXTR, P2RX2, P2RX3, P2RY1, P2RY11, P2RY2, P3H1, P3H3, P4HA2, P4HB, PAM, PARP1, PBRM1, PC, PCYT1A, PDE10A, PDE4A, PDHB, PDPK1, PFAS, PGR, PHYKPL, PIK3CG, PIK3R1, PIM1, PIPOX, PKIA, PKLR, PKM, PKN1, PLA2G1B, PLA2G2E, PLA2G4A, PLAA, PLAT, PLAU, PLG, PLIN1, PLIN5, PLK1, PNP, POLB, POLI, POLK, PON1, POR, PPARA, PPARD, PPARG, PPP3CA, PREP, PRKCA, PRKCB, PRKCD, PRKCH, PRKCQ, PRMT1, PRSS1, PRSS3, PSIP1, PTGER3, PTGIS, PTGS1, PTGS2, PTH1R, PTK2, PTPN1, PTPN11, PTPN2, PTPN6, PTPN7, PTPRCAP, PTPRE, PTPRF, PYGL, PYGM, RAC1, RAD52, RAD54L, RB1, REN, RGS19, RHO, ROCK2, RORC, RRM1, RXRA, RXRB, RXRG, SAE1, SCN10A, SCN5A, SDHA, SDS, SELE, SELL, SELP, SENP6, SENP8, SERPINE1, SH2D1B, SHBG, SHMT1, SHMT2, SI, SIGMAR1, SIRT1, SLC1A1, SLC1A2, SLC1A3, SLC22A8, SLC25A10, SLC25A12, SLC25A13, SLC28A1, SLC28A2, SLC28A3, SLC29A1, SLC36A1, SLC47A1, SLC5A1, SLC5A2, SLC6A1, SLC6A11, SLC6A12, SLC6A2, SLC6A3, SLC6A4, SLC6A9, SLC7A1, SLC7A4, SLCO1A2, SLCO1B1, SLCO1B3, SLCO2A1, SMAD2, SMAD3, SMARCA2, SMPD1, SOAT1, SOD1, SORD, SRC, SRR, ST3GAL1, STK33, SUCLA2, SULT1E1, SYK, TARDBP, TARS1, TAT, TBXA2R, TDP1, TDP2, TERT, TH, THBD, TKT, TLR2, TNF, TNKS, TNKS2, TNNC1, TNNI3, TNNT2, TOP1, TOP2A, TP53, TPI1, TPMT, TPO, TRHR, TRPA1, TRPV1, TRPV3, TSG101, TSHR, TTL, TTR, TXNRD1, TXNRD3, TYR, UBA2, UBE2I, UBE2N, UBLCP1, UGT1A1, UGT1A4, UGT1A6, UGT2B10, UHRF1, USP1, VCAM1, VDR, VEGFA, XBP1, XDH, XIAP, XPO1, YARS2

Column: fphar-10-01138.nxml--Gene_Symbol
Caption: obtained in the common set of XSN target spectrum and PHHD-arrhythmia target spectrum ( **Table 2**)  The common genes between XSN target spectrum and PHHD-arrhythmia target spectrumCALM1KCNH2TP53ABCC8KCNJ11KCNJ5CACNA1BTARDBPJAK2TNNC1TNNI3TNNT2GMNNSMAD3PPARGGJA1PTPN11LMNATSHRATXN2SOD1SDHAPON1KYNUIFNGCHRM3SCN5ADAOCPT2CTNNB1NAGSTTRCOL3A1SLC1A3HNF4AAKT1GAALDLREGF
Genes (39): ABCC8, AKT1, ATXN2, CACNA1B, CALM1, CHRM3, COL3A1, CPT2, CTNNB1, DAO, EGF, GAA, GJA1, GMNN, HNF4A, IFNG, JAK2, KCNH2, KCNJ11, KCNJ5, KYNU, LDLR, LMNA, NAGS, PON1, PPARG, PTPN11, SCN5A, SDHA, SLC1A3, SMAD3, SOD1, TARDBP, TNNC1, TNNI3, TNNT2, TP53, TSHR, TTR
